Paper: PMC11100087
Source: Rummagene, which extracts columns of genes from supplementary tables. Genes are given as human symbols even where the study used another organism, and not in the table's order.

Column: 13148_2024_Article_1670.nxml-Table_2-Gene_name
Genes (82): ABCG1, ACOT7, AFF2, ALKAL2, ANKS6, ANO8, AP2S1, APBA1, ARHGEF1, ASTN2, B3GNT7, BCOR, BLOC1S4, BOLA3, CASP10, CDC42EP2, CDKN1A, CHLSN, CPT1A, CYP4F12, DMTF1, DNAAF5, EFHD1, EFTUD2, ELOVL5, FAM53A, FASN, FBN2, GLOD4, GPR61, HDAC5, HOOK2, IL6ST, JMJD1C, KCNC3, KIF18A, L1TD1, LONP1, MAEA, MAFG, MALT1, MFSD1, MIIP, MIS18A, MYO3B, NIT2, NR4A1, NTSR2, NUBPL, PANK2, PARP16, PCP4, PDGFA, PER2, PIP5K1B, POC1A, PPARGC1A, PRKCB, PRKCZ, PTPRN2, RNH1, SAMD12, SCAF11, SCNN1D, SEMA5B, SLC25A37, SLC7A11, SLIT2, SND1, SPON1, TDP1, TGFBR3, TPM4, TXNIP, USP30, VILL, VPS13A, VPS39, VPS52, ZNF138, ZNF415, ZNF703

Column: 13148_2024_Article_1670.nxml-Table_3-Gene_name
Genes (13): ABCG1, HAPLN1, NR4A1, NT5C2, PDGFA, PER2, PPARGC1A, PRKCZ, PTPRD, S100A4, SCAF11, SCNN1D, SLC37A2

Column: 13148_2024_Article_1670.nxml-Table_4-Gene_name
Genes (24): ALKAL2, ANO8, B3GNT7, BCOR, CDKN1A, CFDP1, COL21A1, CREBBP, CUX1, DMTF1, GPR61, GSTM5, IL6ST, MALT1, MGRN1, PRKCB, PTBP1, RNF170, SEMA5B, STK24, TANK, TGFBR3, TXNIP, ZNF703
